Paper: PMC7893061
Gene lists read by software from the paper's tables and supplementary files (Rummagene). Names were converted to human gene symbols, whatever the organism studied; row order is not kept.

Column: 41598_2021_82736_MOESM1_ESM.xlsx-SData-Unnamed_3
Caption: (P = 6.79 × 10–23, Odds ratio [OR] = 1.23) (Table 1, Fig. 1, **Supplementary Data**)  Supplementary data
Genes (185): CTNND2 ROBO2 LIME1 PAX5 ZCCHC7 SPPL3 TMEM61 TMEM165 PKD2 GNS NYAP2 LUZP1 LRMDA ATP8B1 ADGRL2 HTATIP2 FAM221A SMU1 TAF4B NMBR RIPOR2 IL40 KCNMA1 ABLIM2 PDCD1LG2 KIRREL3 ADD1 SV2C FCN2 ZSCAN4 FNDC3B OSBPL9 OR56B1 BRCA2 GPRIN3 PHLPP2 EXT1 DOK1 BMP6 NPY2R PANX1 GFPT2 CELF4 C4BPA PATJ PTPRG NPAS2 YAP1 CCDC85B MAGI2 ARHGAP12 ATP8A2 PTK7 PRKG1 CRABP1 EYA1 TENM3 CARS1 TTLL5 ANKS1B INPP4B LRRC4C TTC23 IP6K1 SLC5A1 TTBK2 HHAT TNFRSF10B ASAP2 KCNJ15 LIMCH1 DAB1 ERICH6 GLIS3 E2F7 ASTN1 YWHAH MUCL3 CHLSN CNIH3 ARFGAP3 CLMP SLC14A2 EFNA5 RABGAP1L B3GALT1 XAF1 EPS15L1 WDR41 DOCK10 DISC1 CUX1 MORN4 C1GALT1 CLNK KHSRP MAGED1 HCRTR2 RNF150 PHTF2 LRRC8C SORCS3 PIWIL1 LUZP2 MIDEAS ARVCF GRM3 SERPINE2 CRTAP COL9A1 DACH1 PTPRM ERI1 TIGIT HECW1 C12orf60 WDPCP TIPIN STAMBP FIG4 STARD3NL FARP1 RPP25 SORBS1 FBXL7 KIF26B PTPRK AIG1 CCNYL1 ABLIM1 ITGAX DPP6 LIN54 SFMBT2 TAFA2 ASTN2 DOCK4 PRKCE RGS7 LOC105373146 CD82 ZNF670 ZNF804B MRC2 MSI2 DNAH8 VEPH1 GPT2 MGST1 GRM7 LPCAT2 COLEC10 CDIN1 LINGO1 LRP11 SLC41A3 PALB2 TECPR2 RARB ULK4 DEFB1 DNER TRPM6 RAD51B PSD2 PDZRN3 NTNG2 SENP2 RTL4 GLRX2 STXBP4 ERBB4 ASIC2 GRIK4 GRIK2 KCNJ6 ARHGEF28 PKD1L1 GPBP1L1 BRWD1 P2RX7 GOT1 SLC24A3 CDK5RAP2 METAP1
